Paper: PMC12469035
Gene lists read by software from the paper's tables and supplementary files (Rummagene). Names were converted to human gene symbols, whatever the organism studied; row order is not kept.

Column: brainsci-15-00982.nxml-Table_1-NLI
Genes (5): C3, C4A, C5, C6, C7
